Paper: PMC3937075
Source: Rummagene, which extracts columns of genes from supplementary tables. Genes are given as human symbols even where the study used another organism, and not in the table's order.

Column: 1471-2164-15-103-S3.xls-Sheet1-Unnamed_3
Caption: cell maturation, apoptosis, integrin-mediated signaling pathways, and the odontogenesis of dentin-containing teeth (Additional file **3**)  Additional file 3The up-regulated and down-regulated genes and functions on E60 versus E50. Table listing the top 20 up-regulated genes (>10-fold differences) and top 10 down-regulated genes (>5-fold differences) on E60 versus E50  Click here for file
Genes (20): AMBN, TMX4, TYROBP, COL1A1, ENAM, ACTN2, DSPP, GJA1, POU2F3, SELL, TMPRSS15, NLGN3, MYD88, KCNE4, MMP25, MED23, ACACA, BZW1, VCAN, HIF1A

Column: 1471-2164-15-103-S11.xls-Primer_Info-Unnamed_1
Caption: confirmed for a select group of genes (primers used are listed in Additional file **11**)  Additional file 11The primer sequences for real-time PCR  Click here for file
Genes (7): BMP2, MMP25, FGF2, SELL, CTBS, DSPP, GAPDH

Column: 1471-2164-15-103-S2.xls-Sheet1-Unnamed_3
Caption: (GO) analysis of significantly up-regulated differential genes on E50 versus E40 showed (Additional file **2**)  Additional file 2The up-regulated and down-regulated genes and functions on E50 versus E40. Table listing the top 20 up-regulated genes (>10-fold differences) and down-regulated genes (>90-fold differences) on E50 versus E40  Click here for file
Genes (24): LPCAT4, MYOD1, SCIN, CBR1, ITLN2, F5, TNNI1, RUNDC3A, TRIM55, MYOT, LRP5, AMBN, IVL, DDX60, AMBP, ITGB6, LDB3, SELE, DSPP, C8B, MYL11, TNNC1, GNRH1, TNNT3

Column: 1471-2164-15-103-S10.xls-Sheet1-Unnamed_1
Caption: total of 151 genes were screened as potential targets for diphyodont morphogenesis (Additional file **10**)  Additional file 10The genes identified by signal-net analysis. Table listing 151 genes screened as potential targets for diphyodont morphogenesis  Click here for file
Genes (150): TGFB1, XCR1, COL6A1, MYH10, LAMA1, RYR1, CBLB, IGFBP3, VTN, MMP9, TNXB, CXCL8, TUBB6, SH3GL3, PPP1R1A, LRP6, NPY, ESAM, TNNT2, CDC25A, ACSL5, GRK7, ACTN2, TUBA4A, FGF2, MPL, LAMA4, TPM2, PIK3CG, GLI1, CCNB3, GADD45B, LIFR, CXCL3, PLK1, TNNC1, KIT, BEX3, FGFR1, PYGM, BMP2, IL3RA, HIF1A, WNT6, ITGB6, COL5A1, GNB4, MAGI3, MAD2L2, MYH9, BMP7, FCGR3A, PLCD3, CALML5, RYR3, WNT10B, PPARA, COMP, CCL2, ANAPC1, GNG2, CXCL12, COL6A3, LAMC1, FGF7, PRKAA2, CPT1B, ITGA2, CD247, PDGFRA, MAPK13, COL11A1, SLC2A1, ADRB2, BMPR1B, IL10RB, PLCD1, LAMB3, FZD9, FLNB, THBS4, STK36, ACACA, TGFB2, CD47, TSC2, PDK1, MYH7, TJP2, OCLN, THBS1, ACOX1, ARNT, STAT4, THBS3, LRP5, COL5A2, PPARG, BUB1, COL1A1, PPP1R14A, CYP4A11, TLN1, MYL11, CYP27A1, RXRG, MAPKAPK5, CLDN1, CYP7A1, PF4, GUCY1B1, IL10, YWHAZ, LAMA3, CARD9, PPP1CA, P2RX4, ITGB3, ACSL6, PRKCA, SOCS1, DUSP10, EGF, CCL25, MYL6B, FABP3, MYL3, COL1A2, CLDN3, ITGB4, HCK, IGF1, NOS2, CDC25C, ACVR2A, IFNAR2, TNC, ACTG2, RBL2, ACTA2, FABP1, GNB1, GJA1, FGF18, MYC, TNN, PTCH1, PCK2, MPDZ, MYL2

Column: 1471-2164-15-103-S7.xls-Genes_involving_pathways-Unnamed_2
Caption: A total of 50 significant pathways involved differential genes (p < 0.05, Additional file **7**)  Additional file 7The significant pathways. Table listing the significant pathways and enriched genes  Click here for file
Genes (380): EDNRA, HK3, ITGB4, XCR1, ADRB2, NEO1, XPO1, C4B, ATP2A1, CKMT1B, TRAM1, SLC1A6, FBXO2, CDC25A, FABP5, ASS1, CPSF7, ST8SIA1, EEA1, PAOX, TYROBP, BMP7, HCRTR2, AIFM1, COX4I2, HAAO, TRAF5, THBS3, CYP39A1, GRIA2, IL1A, HSPA8, COMP, P4HA2, PGAM2, MYH9, VTN, MAPT, PLCD1, NSD3, TNFSF4, NR3C1, NPR2, KIT, CSF1, ATP2B1, ITGA2, COL6A1, PPM1B, CCL25, SLC27A6, PTH1R, SLC15A1, CYP4A11, GNB1, BUB1, PABPN1, SLC33A1, PLCD3, PFKP, GGCT, COL1A1, CHRNA1, IL17B, ANGPT1, FABP3, NDUFB1, VPS28, MYC, CDC25C, CD55, SLC7A7, SORD, HLA-DQA1, GSTA1, IL10, LPAR3, TNC, TLN1, PIK3CG, COX8A, ACACA, FUT9, COL5A2, MYL2, GSN, MGST2, MC2R, LAMB3, MAP3K13, ESR1, ACTA2, PRL, F3, MAPKAPK5, CDH1, CCNB3, WNT10B, CSTF1, FABP1, LLGL1, SLC6A3, MAN1A1, CACNB1, C6, TNFRSF25, IL3RA, AMY2B, COL11A1, CXCL8, PTGDS, PDE3A, RYR3, PRKAR2B, PCK2, TUSC3, PRKCA, GHSR, COL1A2, CYP7A1, A2M, FLNB, DUSP10, SH3GL3, ARG2, SCIN, KPNA1, HMMR, COL14A1, PPP1R14A, PLK1, MPL, MYL11, GCLM, KLK1, COX7A1, GAPDH, CYP27B1, CEL, MCM5, CLDN1, GRK7, FGF2, TNNC1, GSTA5, CDH5, PTGER3, ORC4, DDC, LIFR, HLA-G, PF4, MAD2L2, ATP6V1D, ACSL6, TNXB, PPARA, SEL1L, BMP2, CYP2C9, WNT6, PPP1CA, CKMT1A, NXF1, CACNA2D3, LAMA1, CRYAB, ACSL5, TSC1, TNNC2, C8G, VPS4A, ATP6V1H, CALCR, GPX5, RYR1, LAMC1, ATP6V0D2, DDT, STK36, TNN, EHMT2, TEC, ACOX1, RRM2B, MC4R, CXCL3, ALDH4A1, SLC2A1, CYP2C18, RAPGEF2, C1QB, ARNT, RUFY1, GLRB, COX11, CACNA2D1, EGF, WASF1, PPARGC1A, CPA1, GNG2, ST6GALNAC6, KNG1, VCAN, GPX3, FBP1, RBL2, KMT5B, ATP6V0A4, CADM3, KMO, ACVR2A, P2RX4, ANAPC1, C5, SLC18A2, RXRG, PTPN1, HOMER3, CXCL12, ATP1B1, AFMID, PRSS2, CKM, IFNAR2, THY1, CDH3, ANPEP, PYGM, SELL, GIT2, CH25H, ECI2, PCF11, MMP3, CKB, GUCY1B1, GNB4, TXNDC12, EIF2AK4, MYD88, COX6A2, GMPPB, MYH10, MMP9, DAB2, ACMSD, FOLR2, TJP2, SOAT1, LMAN1, EPHX1, LAMA4, DNAJC3, SLC1A1, ITGB3, MTMR7, ALOX12, TGFB2, CD8A, F5, SSU72, FCGR3A, CNTN1, CYP27A1, MSMO1, MAGI3, MYH8, SUV39H2, MYH7, ABCG2, CANX, ESAM, ACTG2, HSD11B1, PTGS2, KYNU, RALA, CCL2, ABCB1, GLI1, GPT2, ESPL1, THBS4, SLC1A3, SERPINA1, MAPK13, IGFBP3, RSAD2, NPY, F9, CLTA, FADD, ACTN2, ALDH3B1, SMAD6, KIF5C, ADSS2, FOSL1, ARG1, TSC2, FOLR1, GCLC, HTR2B, EDEM1, BMPR1B, F2RL1, COL5A1, CSTF3, GRIK5, CACNB4, GLUL, SEC61A1, AMD1, DLGAP1, CALML5, CA2, PDIA3, RASA1, HIF1A, PARD6G, ARHGEF12, ASH1L, CBR1, PRKAA2, PPARG, CLDN3, SELE, YWHAZ, CBLB, NSD1, NDUFS4, CHRM2, OPRM1, GFPT1, NDUFS6, MPDZ, RIGI, NOS2, DFFA, GALM, CPT1B, PTPRF, ATP5ME, SOCS1, NCEH1, MTMR2, DAO, PMVK, IL10RB, THBS1, MYL6B, TGFB1, GADD45B, SAP18, SEC31A, CYP1B1, CYCS, CLTB, FGF18, ACOT8, IGF1, ALDH2, PTCH1, FZD9, LAMA3, SMG1, CD47, SEC24D, FGFR1, ITGB6, PNLIPRP2, HEXB, COL6A3, MYH3, FGF7, OCLN, MX1, PDGFRA

Column: 1471-2164-15-103-S4.xls-Genes_involving_GO_groups-Unnamed_2
Caption: were associated with 110 categories (p < 0.0002 and FDR < 0.01, Additional file **4**)  Additional file 4The significant pathways. Table showing significant pathways and the differential genes involved  Click here for file
Genes (945): SLC39A2, USP34, SPC25, GRB14, SLC1A1, S100A6, DNMT1, S100A12, CD2BP2, NDUFS4, ZNF830, RYR3, IL1RN, FGF2, CELF2, ADGRL4, DNAJC12, HARS2, LRPPRC, THBS1, FABP1, TCERG1, AMBRA1, ADAM15, KIF20A, CBLB, TIGD4, CHD2, KHDRBS3, MYL4, MYH7, PTPN23, SCPEP1, MYL3, UBE2T, DFFA, IGSF1, USP3, SNRPA1, MEOX2, CUL7, TEAD1, PLAGL1, DNAAF10, GOLT1B, LCAT, TNNT2, LAMTOR5, SLC16A4, ZNF143, TNNT1, TUBGCP2, ZNF281, GSTA5, SLC33A2, CXCL8, CLCN2, SEC61A1, SRSF10, PTHLH, WNT10B, PAXBP1, ACTA1, ASS1, DLGAP1, BMP7, NPR2, VTN, SMARCD2, NSD1, CXCL3, NUP133, CD2AP, MAP1B, TYROBP, PLCD1, DUSP10, SPAG5, ACMSD, SRGN, RFC3, ZNF622, ACACA, ZFP64, FOSL1, IFIT1, SMYD2, SMOX, LYZ, MB, TMT1A, CLK1, KAT7, FKBP14, TJP2, SERPINI1, SMG1, PARD6G, TPST1, PREP, TIAL1, TLN1, PRSS12, MPP1, GGH, COLEC11, CNTN1, VPS72, SUV39H2, IGFBP3, ZMYM2, SFSWAP, PDE5A, CACNA2D1, RBL2, MSX1, RASEF, PPARGC1A, WNT6, ARG1, ASCC3, SLC10A5, IL10, MYL2, RANBP3, GSDMA, DYNC1I2, SMC5, TMED6, NSMAF, ARHGDIB, HSBP1, MYH3, CPZ, SERPINB1, RBM26, NCOA1, ITGB3, GJA1, HSPA8, RPS28, EMB, A2M, TSSK4, SCIN, PCDH18, ACAD8, MAPKAPK5, STAT4, PMVK, HAPLN3, GPR68, SLC27A6, BBX, OCLN, SOX18, ENAM, COL1A1, ZRSR2, TINAGL1, RBM5, PLCD3, MBP, NSD3, MYC, MAPT, P2RX4, PHF20, KRTDAP, PHLDA2, AMELX, RINT1, F3, CNOT1, TF, GAL, NAALADL2, COL5A2, ASH1L, MYF5, KRT14, NAT10, KLHL20, TRAF5, ZCCHC8, CA2, TCHP, PSMD7, TEC, C6orf89, PCSK2, TCTN1, PMCH, GFPT1, PPIC, SCAF1, ABCA8, PAOX, VCAN, LGALS4, MDGA1, SLC1A6, GPX3, CYP26A1, DYNC2H1, AMD1, SEC24D, OGA, COL6A1, ABCC1, PPARA, CORO1C, CITED4, PDK1, MAL, KRT18, TUFT1, MBD4, COPA, LIN54, PABPN1, KLK1, CACNB1, KMO, PPP1R1A, EYA1, SNX10, TNNT3, CEP162, CTSZ, TNFSF4, MYH10, IGF1, GNG2, PTGDS, NPM1, GNRH1, CRABP2, KDELR3, CERCAM, SPPL2B, CTSH, PRSS23, ITLN1, POU3F3, ESPL1, PSPH, BEST1, USP1, EMX2, MX1, STK36, IRF2, CHRNA1, CNTROB, ARHGEF16, SLC15A1, FGFR1, CLEC1A, NAT9, WFDC2, CYCS, SLC25A24, SELL, ZMYM6, PAQR5, ALDH2, F9, PF4, ANAPC1, FGF7, FBXL15, OFD1, PAH, ORC4, PARD3B, ZNF69, ARID4B, HAS3, CKAP2, CKM, CHD7, BOC, CDA, GCNT3, PTCH1, SLC38A11, ZNF354A, TRAM1, IDE, TUBA4A, FAT1, SERPINA6, SLC33A1, XPO1, PDIA3, TSC2, NOS2, MMRN1, UNC45B, THBS4, FMO1, FABP5, KCNE1, THY1, ADA, ADAM2, MMP20, TNNI2, MYOD1, OLFM1, HK3, MRI1, BAIAP2L1, LCORL, EEF1E1, OCA2, GOLGA4, CD55, PARP1, MPDZ, CANX, DICER1, EDNRA, PLAC1, SERPINF1, CDH5, ATP2B1, MLLT10, DEAF1, CD93, MAD2L2, GPAM, ANKRD1, CDC25C, EPHX1, SRCAP, TNXB, HCK, GPX5, IL17B, MCCC2, KCNN3, ZMYM3, GBP1, MMP9, NCEH1, ABCG2, TRUB2, SLC26A11, DSN1, MACF1, HOOK3, CCL25, TAF1, SLC25A40, YWHAZ, AGT, ADARB1, JAKMIP1, ITGB1BP2, IFT88, TFAP2B, SLC2A1, RGMB, HBZ, MYH9, BMPR1B, EGF, CCK, HLA-DQA1, KLHL13, RPL31, FTCD, PGAM2, CPM, RYR1, RAD54L, MBNL1, GRIA2, ANGPT1, RRAD, DST, RXRG, ADAT1, NID2, SSBP3, ESAM, VPS4A, TCN1, AFF4, SPCS3, SPECC1L, DLEC1, ABCB1, HP, DLX4, GALM, TAF1D, CDC25A, ST8SIA1, MAPK13, VARS2, SLIT3, TAC3, TCF21, TIGD1, DNAJC21, MSTN, ENTPD1, SEC31A, HOPX, SULF1, MMP3, HTRA1, PYGM, THBS3, GULP1, SLC36A2, SLC18A2, FKBP7, F2RL1, GLIPR1, SMARCAD1, NXF1, SFTPD, PLK1, ZNF616, PLRG1, CCN2, CD151, DNAJB9, ABCF1, FADD, TAMM41, PCOLCE, RARRES1, EHMT2, MYO1C, HEXB, COL6A3, PRKCA, GHSR, LIFR, MEIS1, CYP27B1, PTGER3, NMI, ZNF423, CATSPERG, THOC1, BMP2, POU1F1, DAB2, UNC5B, CCL2, USP16, NKTR, TXLNG, SLC7A7, ITGB4, DAPL1, ESR1, RDH16, SFXN2, SLC23A1, STMN2, OSBPL3, CLDN3, CCNDBP1, GPC3, CYP1B1, LHX9, NR3C1, EGFL6, GLUL, SELE, NTRK3, SLC46A3, ASCL2, OSGEPL1, FANCI, KNG1, COL5A1, PRKD3, ATP2A1, PLA1A, TET1, HIF1A, RAPGEF2, GRIK5, PKIA, WNK1, DNAJC3, GRHPR, CD8A, CHD1L, DDC, INPP4A, FEN1, FBXW7, PRPS1, DIO2, TRAF3IP3, RFX1, NEO1, TLR6, HCRTR2, BUB1, AVP, FSCN1, C8orf34, FBP1, LITAF, ARHGEF12, ANPEP, RPLP1, GMPPB, HPS5, F5, PRL, HAPLN1, AURKA, AGPAT5, MNAT1, IGF2, TMBIM6, TMEM68, NR2F2, COPB2, WFDC1, CD247, TNS2, ADAMTS19, COPZ2, LPCAT4, SORT1, B4GALT5, GSN, AKAP10, GBF1, EML4, IFI6, HTR2B, CPN1, ARHGEF28, ARGLU1, SAP18, PTH1R, RRAGD, ITGBL1, DSP, TRIP13, THOC7, TRPC3, CKMT1A, ARNT, LLGL1, MEIS2, UCK1, PSMB9, TCAP, RNPC3, KDM5C, GJC1, RPL27, UBE2V1, L3MBTL2, RPL35A, SYNCRIP, BCAR3, NCLN, LBP, CCDC88A, GBP2, TUBB6, MGP, TNC, ATP8B1, USP18, IL10RB, KCNJ8, CEP63, KCNQ5, NPTN, NPY, PCF11, RTN1, GEMIN6, ZNF395, FGF18, NDUFS6, MGAT4C, SSU72, AMY2B, TCEA2, GSTA1, ALDH3B1, COL14A1, ZNF114, PDE3A, SLC25A37, ACOX1, GON4L, PIEZO1, MMP23B, NCAPD2, MED23, CLIP1, DSPP, CLEC3A, BAZ1B, DTNBP1, TLK1, CSF1, HDAC3, CCT6B, GLI1, KYNU, ATP6V0D2, RPL13A, LPAR3, KRT15, PLEK2, TGFB1, ZNF667, CSTF1, RASA1, TNFAIP8, CLU, UTP20, PDAP1, CRYAB, SLC7A10, CHD8, NFIB, CD47, CYP7A1, CC2D2A, STMN4, MAF1, SRPX, CPT1B, MLEC, CYP4A11, SLC20A2, SH3GL3, CACNB4, PENK, CENPT, RAB32, MYF6, LAMA3, RALA, PRKAR2B, UTY, ACSL6, HRG, NPHP4, SERPINA1, ZNF277, AIDA, TESC, FBXO2, TFPT, TAF1B, ALDH4A1, SUGP2, CLTB, TGM1, INTS3, CPSF7, PPFIBP1, KMT5B, MYH8, HLA-G, SOX1, NFIA, MACROH2A2, CSTF3, TTN, FLNB, TNFRSF25, MYO5B, CLPTM1, BAMBI, XCR1, TNNC2, CAST, GFOD2, CPA1, HSPB3, SPA17, PPP1R13L, TENT2, RPAIN, OBSL1, OGT, TUSC3, DUOX2, GDE1, MYD88, KRT13, AMBN, CALML5, LSM6, RPS27, ABLIM1, MED27, CDH1, EXOSC10, TSC1, TNN, BAZ2B, STAC3, METAP1, SH3BP2, ZNF692, SPRR1A, B4GALT6, ACOT8, ARG2, SLC1A3, PCTP, CELF1, CLTA, USP10, POLD1, ETV4, PCK2, RGS2, C5, GADD45B, PATZ1, TNNI1, KIT, PIK3CG, ACVR2A, GCHFR, MGST2, ABLIM3, SGCE, ACTN2, CTBS, CLDN1, PRMT5, CKB, SLC35A3, GCLC, TNNC1, DCTPP1, IL1A, GNB1, LONRF2, CALCA, MAGI3, ZNF624, KRT17, ZNF76, ILDR2, PFKP, MYBPC1, XYLB, SNX4, CNMD, ZFP30, NEK4, WASF1, PRRX1, VPS28, COMP, LMAN1, TCEA3, PSEN2, ATP6V0A4, TMX4, CAPNS1, UCHL5, PTPN1, GPT2, PCSK1N, LRP6, PDYN, NCOR1, MYBPH, QPCT, ASF1A, ZFPL1, STAMBPL1, UCP2, PICALM, COL11A1, KPNA1, TPM2, PCDH11X, ATP6V1H, FANCA, CLGN, SLC5A4, CHD6, C1QB, PNLIPRP2, ARHGAP29, FABP3, COL16A1, ATP1B1, ELAVL3, PTGS2, PRSS2, ENPEP, S100A1, CNOT4, RRM2B, AUH, KCNE4, DES, ATP2C2, HDAC6, CHRM2, ZNF684, EGFLAM, CARS1, SNX7, MCAM, PRPF3, PRKAA2, ALOX12, FGL2, ITGB6, ASB11, ISG15, LRP5, DYRK2, GLRB, LAMA1, OPRM1, CADM3, DNASE1, PI3, IFIT3, FUT9, SLC39A3, ADRB2, CXCL12, MPL, CST6, PTPRF, LARP7, EBI3, NOL8, MYBL2, ERC1, NCALD, HAND2, ITGA2, APOBEC2, RGL1, MCM5, ABCA7, EIF3G, AHSP, PPARG, PRPF40B, DAO, MAN1A1, E4F1, RUVBL2, PDGFRA, HDLBP, LOX, SLC4A3, NUP85, CADPS, SLC12A1, SERPINB2, TP53BP1, TNKS, NUDT4, NDEL1, CARTPT, HAAO, AFMID, SLPI, DARS1, LAMC1, ZNF771, CEL, INHA, PNOC, RAB24, CAPRIN2, RUFY1, COL1A2, PIGP, GAPDH, FOXS1, SATB1, MST1R, TMPRSS15, ARHGAP17, CLCN5, MYL1, SMAD6, EDEM1, ELF3, BEX3, AKAP13, MYL6B, RIGI, ATP6V1D, UBA3, CELF4, FGL1, NPHP1, PPP1CA, CDH3, CCNB3, TLE2, UBE2C, GUCY1B1, SLC23A2, SPINK5, SOCS1, SCAF11, PER1, SLC6A3, TNS3, TGFB2, CALCR, ATP5ME, C4B, ASIC3, HTATSF1, CACNA2D3, CYP4B1, CH25H, PEMT, ACSL5, TLE1, NDUFB1, IFNAR2, SRD5A2, CSRP3, LUC7L3, LAMB3

Column: 1471-2164-15-103-S9.xls-sheet_1-Unnamed_1
Caption: analysis. We identified seven patterns of gene expression (profiles 2, 4, 6, 7, 8, **9**)  Additional file 9The genes involving significant profiles from STC. Table listing the genes in each significant profile. The E40, E50, and E60 values represent the time series of gene expression levels for the gene after Log normalized transformation  Click here for file
Genes (915): CAPRIN2, WRAP73, PPP1R14D, ZNF830, ITGB4, FAM81B, DYNC2H1, ADAM15, S100A1, SCAF1, PIK3CG, FGL2, GBP1, ZNF667, GPR68, BFSP1, DST, ANKRD10, PLAGL1, COL6A3, KRT13, XPO5, AFF4, PTPN4, GPRASP2, HIF1A, OCA2, SDR39U1, AUH, DAO, CPEB4, MYH10, UTY, CYP7A1, PEMT, EBI3, MFAP1, BOD1L1, FANCA, SBSN, SLC1A1, TMX4, NCALD, TLE1, TPPP3, EGFLAM, RRAGD, HOPX, PSMD7, CLIP1, COX8A, LRRFIP2, ASH1L, PLA2G7, MTMR11, NDUFS6, ACOT8, IFT88, STAC3, HAPLN1, SLC39A2, WDR41, LRFN5, PPFIBP1, PEBP4, PLA1A, PATZ1, SLC1A3, CLCN2, LYZ, OCLN, CPM, ABCC1, ENPP3, IRF2, CLCN5, BAMBI, COX4I2, GGACT, POU1F1, LAMA4, GDE1, SPPL2B, MACF1, HOOK3, TYW3, NCAPD2, TRDN, CEP162, CIBAR1, CORO1C, TJP2, ADARB1, SFSWAP, CELF1, CCDC39, NOL8, CXCL3, MAST2, ERMARD, KYNU, UPK3A, COL16A1, PDGFRA, RELCH, L3MBTL2, UBA3, GLIPR2, DNASE1L2, FCF1, ARHGDIG, MILR1, PPARG, ZDHHC1, GAL, LMOD3, ADAT1, MBD4, PARD3B, THOC7, TPM2, RPAIN, MAPKAPK5, KLHL13, TCERG1, MEIS2, CTSH, AGA, LTN1, FGF18, SFXN2, SERHL2, SLC10A5, MMP3, RNF103, AVP, EFCAB11, HDAC3, MFAP5, LGALS4, PPP1R27, HK3, CYP2C9, MYBPH, NPM1, NR3C1, CPA1, XYLB, RPAP2, KCTD8, LRRC45, ENPP6, GPC3, GSTA1, TNXB, SMIM15, SULF1, NTN5, TNNI1, RXRG, ZC3H11A, GEMIN6, MAD2L2, SMARCD2, DEAF1, UPK3BL1, SLC23A2, ZFP30, CA14, CAPSL, POU3F3, GCNT3, MPP1, SEL1L, DEFB1, RBM5, PDZK1IP1, KPNA1, CACNA2D1, ZNF143, PHF20, HEATR4, FTCD, SMTNL2, MTMR7, ZCCHC3, MYL3, MYBPC1, SMAD6, AGT, SMC5, NDEL1, ZC3H14, NTRK3, RFX1, SOX1, FLNB, ACVR2A, ACACA, TCTN1, ADGRL4, ANKRD50, SNAP91, TYROBP, UTP20, TUSC3, SAP18, MGP, IL17B, SNX10, FZD9, PSPH, ZC3H13, CLGN, USP1, DES, ANKS3, ZSWIM8, C8G, MYL1, ADRB2, DDC, CEP63, CKB, SELENOI, GLYR1, UBAP1, AMBN, STMN2, TMEM69, CPT1B, KRT14, TCAIM, SUGP2, USP10, PRL, JAKMIP1, IL3RA, FLCN, CST6, CARS1, UBR3, PAOX, NAT9, VPS72, COL1A2, COL14A1, TRIM2, OGFOD1, ARGLU1, PIEZO1, CIP2A, FANCI, CBLB, SATB1, SEC61A1, XPO6, THOC1, ENPEP, BPHL, PTPRD, GBP2, SLF1, ZNF106, CADPS, ESAM, CCDC150, TNNC1, AKAP13, PMVK, DSN1, COPA, TLE2, ITGA2, ACMSD, SPINK5, LRP6, VSIG2, CHRM2, PLAC8, EGF, KRTAP12-2, ATP6V0D2, RYR3, VPS4A, ENTPD1, HSPB3, CHCHD10, DLEC1, PPP1R1A, NOP16, MAP4, CCNDBP1, MTUS1, IRX1, CYP27B1, WDR45B, SYNJ2, KIAA1958, DIPK1A, BAZ2B, HARS2, BROX, PLAC1, MTG1, MCCC2, HS3ST1, DNAAF10, RPL13A, OPRM1, RRAD, CPSF7, USP16, RPL27, NCEH1, RINT1, C5, MAL, MEST, BAIAP2L1, ARG1, ZNF281, TRMT13, CHD7, CNOT12, GAPDH, ERC1, RAB24, NEBL, SOAT1, SLC4A3, NOS2, PPM1B, SLC27A6, SMYD2, TIPE2, SMARCAD1, CYP26A1, DICER1, LHX9, SH3GL3, HTR2B, NR2F2, SLC23A1, TEC, GALNT1, THBS1, LAMA1, ZNF76, TMPRSS15, LRIG3, DIS3L, GMPR, RANBP3, GJC1, PDGFRL, NSMAF, SLC33A2, TNNT3, CC2D2A, ABCG2, CRYAB, RESF1, MYO1C, MYOM1, PPP6R2, ANKRD52, TIAL1, MDGA1, BORCS8-MEF2B, SPECC1L, TNNC2, ACRBP, PGAM2, CALML5, FOSL1, ATP6V0A4, DLGAP1, CYP4B1, PNLIPRP2, PRRX1, CALCR, F5, FBXL15, DCUN1D2, HARBI1, PICALM, LRRC17, SCPEP1, NDUFS4, CYP2C18, FNDC3B, NEO1, NETO2, BAZ1B, MBNL1, RMND5A, ARHGAP17, USP3, MMP9, LRRC4C, COL6A1, MRPL52, NSMCE4A, UBE2V1, TNC, PTPRZ1, CCNB3, MYF5, RHOJ, PTPRF, TMEM40, SLC1A6, PAN2, SEC24D, TFAP2B, ATP5ME, COLEC11, SGCD, ABLIM1, MEIS1, ASPG, NFIA, NFIB, NXF1, TXLNG, LDB2, LCAT, ELAVL3, MAB21L4, PRSS12, KLC3, INHA, PDYN, CARD9, KLHL18, SLPI, GSTA5, TSC2, ATP2A1, PFKP, PPP1R15B, CHD6, SIPA1L3, ZFHX4, NEK4, HSPB2, ODF2L, CGNL1, ADA, THBS4, FBXO36, ZNF423, CNTROB, KRTDAP, C4B, THEM5, PYGM, MYL11, ZZEF1, TMEFF2, ACSL6, ASB11, SPRR1A, MST1R, CRYGS, KPNA4, ANAPC1, ZNF395, OBSL1, GHSR, CSF1, LY6G6C, GFOD2, MYBL2, AMPD1, OGA, LRCH1, IGSF1, SNRPA1, SULT1E1, MYO15A, CLEC1A, TEX9, TCAP, NCOA1, ARHGDIB, KIT, CHD1L, EXOSC10, SPART, HMMR, ABCA8, KAT7, ZNF69, PTGS2, MYL4, NKAPD1, HOGA1, COX6A2, TIMD4, AMD1, ACTN2, MSH5, ADAM2, PAXBP1, ZNF692, HLA-G, SLC12A1, MYC, LNX1, F3, B4GALT5, MAP3K13, WNK1, RSRP1, ITGB3, KRT15, TNNT2, ACTA2, DDT, LIFR, TNNT1, BICDL2, IL10, PRPF40B, EPCIP, FMO1, EIF3G, BEX3, CHGA, ZNF624, PHACTR1, LUC7L, EFCAB14, PKIA, STMN4, MYH8, MTRF1L, SNX4, MYOZ2, DYRK2, CARTPT, RGS2, PUSL1, TF, TRAM1, MYL2, YBEY, SERPINA6, KDM5C, MYOD1, TCHP, DLG2, KATNAL1, MTMR2, FBXO44, ZNF616, GRIA2, BEND5, IGF1, RUNDC3B, ACTR3C, SH3BP2, GSDMA, CATSPERG, EDNRA, CD55, ST6GALNAC6, IL1RN, TMUB2, COPS7A, PRMT5, EDEM1, S100A12, NCOR1, ARPP21, ZNF771, DDIT4L, GRIK5, MROH1, ZFPL1, GPATCH8, AURKA, ATXN2L, COMP, MRI1, DAB2, CLXN, ARHGAP29, TMED6, SLC25A40, CYCS, KCNE1, TSC1, OSBPL3, UNC45B, PHLDA2, MTIF2, HCK, AMELX, CALML4, MIPOL1, SPC25, ACTA1, KMO, MEOX2, MYOM2, MIA2, TNS3, WASF1, LIM2, CACNB1, S100A6, PDE3A, CILP, CD109, COL5A2, ZCCHC18, DNMT1, DFFA, ECI2, BMPR1B, MAP1A, MATN2, TMEM131, CANX, TLN1, ODR4, NPHP4, TNFRSF25, TAF1, TNFSF4, ZMYM2, RAPGEF2, NKTR, TUFT1, SCGN, SCAF11, MBP, PPARGC1A, AMY2B, ARID4B, CNOT4, KLHL5, DYNC1I2, THBS3, CDC25C, RPS28, UCHL5, TEAD1, PER1, BMP7, OGT, KHDC4, HSD11B1L, GON4L, TUBGCP2, RDH16, HAAO, COX11, TUBA4A, RGMB, SRD5A2, PRXL2B, WDR91, FAM193A, GPAM, ADIRF, BOC, KNG1, LEPROTL1, ALDH1A1, CUL7, MYL6B, MPDZ, P2RX4, TP53BP1, IGF2, FBXW7, CNMD, ATP8B1, S100A4, XCR1, DSP, PIGP, TMEM134, C8orf34, GPT2, OFD1, ARHGEF12, FABP5, RNF214, TLK1, TNKS, ZMYM6, CNOT1, PDZRN4, ARHGEF40, GRB14, COX20, MEX3B, LARGE2, CSTF3, KLHL20, SPACDR, CACNB4, NANS, LUC7L3, BEST1, TMEM47, ADAMTS19, SMG1, NSD1, WFDC3, LIN54, C1orf74, EYA1, TAGLN3, FABP1, IVL, TCEA2, MGAT4C, SLC36A2, CASQ2, CFAP126, ZCCHC8, SSU72, RUFY1, GSN, KCNJ8, COMMD3, LONRF2, ESR1, PCSK2, PRKCA, HDAC6, FAM241B, NOPCHAP1, TIMMDC1, IGFBP3, LARP7, EMX2, TAF1B, RSRC2, TIGD4, FN3K, RALA, AFMID, CCN2, CYP4A11, CCL25, XPO1, GCLC, ABCA7, NPR2, HOMER3, SLC25A24, CLK1, SIK2, HELQ, MMP23B, GRK7, IL1A, PRKD3, MYOZ1, TNNI2, RAD54L, PPARA, SLC2A1, PTCH1, ALS2CL, INTS3, DNASE1, COL5A1, RBM26, TNRC6B, SLC25A37, RDH13, VMA22, MYF6, TGM1, QTMAN, TMEM209, INTS8, GLRB, TRMT6, SLC5A4, MB, ANKRD1, CCDC66, TMEM68, ATAT1, ITGB6, SERPINB1, MAGEA4, MC4R, NUP133, FNBP4, ATP2C2, AKAP10, RAB32, DCTPP1, CKM, PRRC2C, GPX5, LAMTOR5, CITED4, PCDH11X, NUP85, KMT5B, MMRN1, GPR107, SEC31A, CNKSR3, ZC3H7A, SMPX, CDH5, CH25H, ITGB1BP2, TIGD1, ZNF354A, TMEM43, ZFP64, RYR1, SSBP3, SLC7A10, MAP1B, CHD2, NMI, ST8SIA1, EIF2AK4, MC2R, FITM1, GULP1, ORC4, COL1A1, TENT2, TMBIM6, TTC3, TRIP13, MYD88, TLR6, LRIG2, KCTD3, NHP2, MYH7, TNS2, CENPT, NMRAL1, H2BC18, RRM2B, MED23, CKMT1A, GLYCTK, CADM3, ECRG4, AIFM1, MAGI3, CYP1B1, EEA1, CDH3, NSD3, FCGR3A, TM6SF1, FGF2, TGFB2, TSPAN1, RASEF, CSRP3, MCAM, MZB1, PRKAA2, MSX1, ALOX12, PLCD3, VWDE, ARHGEF16, ABLIM3, RNPC3, ACTR6, FOLR2, PENK, GMPPB, TTLL3, TET1, DISP1, MPL, APOBEC2, TTN, PMCH, MYH3, RARRES1, ZDHHC9, CRYBG2, PTGER3, COPB2, CXCL8, PTH1R, TCN1, TAF1D, BCAR3, ELF3, CD247, CCDC93, TRIM45, DAPL1, TRIB2, CMYA5, F9, SPAG5, SLC16A4, MSTN, C6, SPCS3
